Gene lists read by software from the paper's tables and supplementary files (Rummagene). Names were converted to human gene symbols, whatever the organism studied; row order is not kept.

Genes (37): CELSR2 CYP17A1 EDNRA FGF5 FHL5 GID4 GPR149 GUCY1A1 HHIPL1 IL38 IL6R JCAD KALRN KCNK5 LIPA LPA LPL MIA3 MORF4L1 MRAS N4BP2L2 NECTIN2 NOS3 PARP12 PDE1A PDLIM5 PHACTR1 PLPP3 RSPH6A SCARB1 SMAD3 SMG6 TDRKH TNS1 ZHX3 ZNF652 ZNF831
Column: 41598_2023_Article_49105.nxml--Nearest_gene
Caption: Figure 3 shows a Manhattan plot for **2**  The resulting 66 genomic risk loci from GWAS meta-analyses across 60,228 MI patients and 580,040 non-MI controls from Saudi MI Study 1 & 2, the CardioGRAMplusC4D and the UK BioBankBSND/PCSK9PPAP2BLINC01057CELSR2TDRKHIL6RMIA3THADA:AC010883.5RN7SL830PIL1F10PDE1AWDR12:CARFTNS1NCKIPSD/SHISA5KALRNMRASGPR149FGF5RASGEF1B:RP11-689K5.3PDLIM5EDNRAGUCY1A3PHACTR1RP3-375P9.2KCNK5FHL5RP3-323P13.2LPARP11-306G20.1: ZC3HC1PARP12NOS3LPLRP11-136O12.2KIAA1462RP11-20J15.2LIPACYP17A1CTD-2383M3.1RP11-563P16.1RP11-664H17.1RP11-834C11.3: RP11-834C11.5HNF1A-AS1:HNF1ASCARB1N4BP2L2HHIPL1SMAD3MORF4L1SMG6GID4ZNF652PVRL2RSPH6AZHX3ZNF831SPECC1L:SPECC1L-ADORA2A

Paper: PMC10711020
